Source: Rummagene, which extracts columns of genes from supplementary tables. Genes are given as human symbols even where the study used another organism, and not in the table's order.

Genes (34): ELN MLST8 KRT16 SETD2 FBN1 VHL TP53 KRT10 CXCL8 IL18 FBLN5 POLR1B IL6 KRT14 MMP1 HSPG2 KRT5 TCEAL1 MET PBRM1 LAMA5 MMP2 VEGFA MMP3 SIRT1 IVL PTEN SIRT2 LAMB2 THBS1 NFKB1 HPSE POLR2A KRT1
Column: 11357_2019_113_MOESM1_ESM.docx-2-Probe_Name
Caption: hypercholesterolemia. Full inclusion and exclusion criteria are included in the study protocol provided in **Supplemental Materials**  (DOCX 28 kb)

Paper: PMC6925069
